Paper: PMC9554009 (part 1 of 2)
Gene lists read by software from the paper's tables and supplementary files (Rummagene). Names were converted to human gene symbols, whatever the organism studied; row order is not kept.

Column: mmc4.xlsx-Supplementary_Table_3-PreyGene; mmc4.xlsx-Supplementary_Table_3-gene_name
Caption: Supplementary Table S3
Genes (2016): POLR3B, DUSP11, RPS4X, DNAH7, RAB10, DDX47, LYPLAL1, FAF2, DDX20, PIK3C2A, TMEM181, SSRP1, B3GNT8, ERCC6L, AGPS, OMD, SMNDC1, MRPS11, TBC1D9, RAB21, HMGA1, PZP, VAMP3, PGAM5, HNRNPH2, NPM1, METTL15, PRELID3B, TNFAIP2, USP54, VCP, AASS, RPL14, XPO5, DNAJC8, ITPR2, INTS1, SRSF5, TLCD4, MACROD1, PKP2, RRP15, PDIA6, XPC, PRRC2A, STC1, G3BP2, KRT76, KIN, ZNF622, UTP25, U2AF2, ZNF608, RPL6, STMN1, GRPEL1, NUCLEOLIN, HNRNPA0, MAD1L1, RPN1, SNRPF, VCL, TDRD7, CHAF1A, GUF1, EFTUD2, ZBTB12, SETX, EXOSC8, HSPA14, TUBGCP3, PA2G4, SRP72, POP1, RAB5IF, MAN1A1, DSG2, ARL6IP4, EDIL3, PIGO, ZC3HAV1L, SGPL1, MT-ND5, HYDIN, ENPP1, ACTRT2, TOP1, SCD, MBD4, MNS1, HNRNPF, CDS2, SDHB, TMEM192, RPS15A, NUP205, TFB2M, GDF15, SFXN2, TDRD3, LTN1, CCDC124, CARHSP1, COPG1, FAT2, COQ8A, CETN2, SLC25A5, TRIOBP, TXLNB, MAP7, P4HA1, MAP2K7, HNRNPA2B1, TBC1D2, TMOD3, TIMM8A, UPF3B, MPP1, NDC1, GMDS, AARS1, MAN2A1, PUSL1, KMT2B, XRN2, NIP7, XAB2, MEPCE, RBIS, CBX3, PDIA4, MT-CO2, CLTB, MYLK, PEF1, GGH, PLXNA4, NVL, PARP4, NCOA3, SLC6A15, TALDO1, ARHGAP10, IDE, GLUD1, NOL10, TP53TG5, GLRX5, CLPTM1, DIMT1, PMPCB, CCT8, KIF2C, KRT1, FKBP3, KIFC1, MMP3, PPP6R1, AMMECR1L, CRYBG3, ZNF512B, EXOC4, TMEM33, DIAPH3, NUP210L, SURF1, MCTS1, C1QBP, GNAI3, PCID2, RBM14, SIGMAR1, SACS, PSMD2, CEBPZ, AP5Z1, ABHD12, COIL, CNN3, GINM1, PHGDH, DEF6, S100A13, LYAR, RBM17, PPIB, TRAF3IP2, RAE1, RAB5C, TSSK1B, RPL5, RAP1GDS1, CACYBP, TEKT1, ME1, RPS19BP1, ALAD, PLD3, ISCU, HKDC1, RPTOR, UTP11, STRAP, GCN1, USP5, VPS13B, PTPN11, SF3B6, ZC4H2, ERGIC1, UCK2, TXNDC11, SCCPDH, TANC1, SPTLC1, C1orf52, TOE1, CCDC180, GHITM, PSMB1, SLC7A1, MIMS2, BYSL, CPA3, EPHX1, NOP56, UQCRC1, ADSS2, HNRNPU, STIP1, PUM3, NCKAP1, AOX1, TIMM13, UBE2J1, LMBRD2, RB1CC1, SLC25A13, PPP2R5E, GLIPR2, CCDC8, RABL3, GABRA3, KNTC1, SUPT6H, H4C1, BCL6, RSL1D1, SRPRB, CIRSR, HK1, NDUFAF2, CAPZA1, NOC3L, ATP5PO, LAMA1, RPS25, TIMM29, KLF3, PKLR, DICER1, CCNT1, ADAR, MTHFD2, PNO1, CCT4, DIS3L, SRBD1, TM9SF2, HECTD3, HIP1R, NIPBL, FADS2, BIRC6, BOP1, ACADSB, NMB, UFL1, LPA, PRELP, VAMP7, DRG1, SREK1, CASP2, REXO4, NCOA7, SLC5A3, DGAT1, NOP9, GMPS, BGN, ATP1B1, PLEC, L1CAM, PGAP4, HMGN3, FBXO22, MORC2, OR6C75, RAB12, IRGQ, RINT1, CARM1, WLS, NDUFAF3, CLIP2, NOL9, EHHADH, SDHC, AP3D1, SBSN, COPG2, LAMP1, GALNS, ERBIN, VWF, HOXB9, CMAS, TJP3, NOC2L, RO60, SART1, DDX54, FASTKD2, SLITRK4, PFKL, CMBL, MRPS25, DIP2A, HMGB2, NT5DC2, MRPS15, ZMPSTE24, ZNHIT6, NPHP3, HAX1, HMGN2, ALG11, REEP5, EPS8L2, LRP11, BRD3, PLPBP, PDHA1, PRIM1, TRA2A, MYO1F, AGMAT, SNRPD3, CEP55, MRPS18B, PIGS, MFAP1, LRRC59, WDHD1, AKAP8L, SULT1C4, DDX49, NOM1, KRT3, DNAH3, CHCHD4, BCAP31, OIP5, WBP4, FASTKD5, ZBTB7A, ITGA4, NUDT21, HSPA8, ALDH18A1, NARS1, ZBTB1, ERMP1, GNL3L, AASDHPPT, PFKP, FLG, UTP20, HSD17B12, RBM15B, MRPS6, ANXA7, UFD1, SLC25A21, TRAFD1, NKAP, IRF6, SUPT5H, AP3M1, RHOA, LCP1, HERC4, TRAP1, NUP54, TTC4, CST3, PSMC5, SCFD1, ANXA11, CBX5, HK3, GEMIN5, CCDC50, SRSF6, CFAP20, BTF3, ZMAT2, ARFGEF2, SNRPB2, ALDH9A1, TTC27, TOMM22, RAD50, KHDRBS1, PARP1, PLG, SPAST, TAF2, FTSJ3, LRP2, DNAJB11, ZDHHC5, NPM3, SERINC1, SLC25A3, TMEM126A, HABP2, LRRC36, TIMELESS, HS2ST1, IFNAR1, NSD1, ATP2B4, LRRCC1, SLC12A1, EXOSC6, MCM3, EGLN1, MYBBP1A, GOT2, ENO1, VTI1A, ANK1, RAB39A, IDH1, SUPT16H, H1-10, PRPF19, CDK5, XPOT, CNOT1, IRF2BPL, DENND2D, PRPF8, BANK1, HDGF, OAT, KANSL3, TRHDE, DLST, WRNIP1, RPA1, PINX1, ESYT1, ACAT1, CYB5R3, GTF2F2, RPL36, PLXNB2, PDZD11, SMARCAD1, UBLCP1, ATP6V1A, AFG2A, ZNHIT2, MDH2, IPO7, GALNTL5, TMOD1, RPL7, SARM1, POLRMT, ATP13A3, ERLEC1, MAT2B, MRRF, MAP2K1, SNX22, SPATA31D1, IGFALS, UBA2, CD2AP, MSN, GALNT1, RRP8, CDC7, STXBP3, H1-4, DHCR7, RPL11, BAG5, TES, GTPBP1, RLIM, SBNO1, CNBP, EDEM3, ATP5F1A, FIS1, ISG20L2, FUBP3, NCDN, ATRN, RPL21, SGO2, UFC1, NDUFS3, STC2, PHB1, FOXRED2, PSMB2, GNMT, RAB8A, WDR3, FASTKD1, MTIF3, DDX52, NUP153, ALKBH5, KIF20B, REEP6, RPS7, RBPMS2, HNRNPK, SLC5A6, KRT2, TUBAL3, NDUFAF4, SRRT, GCDH, MRPL14, SUN2, SEC63, TELO2, RPL13, UBL5, IL17RA, ISCA2, UTP3, MRPS35, ATP2B1, SMARCA5, CALML5, IGHMBP2, EIF2D, CDKAL1, S100A4, UBE2M, TGDS, LMAN2L, DSP, IFI35, IARS2, RRM1, CAP1, RPP38, RPL24, CCT7, ZNF503, ATP5ME, IRS4, CWC25, RNASE4, MXRA5, FAM8A1, UGGT1, RNF20, ADCK5, POGLUT2, RLIG1, UQCC3, PIGT, DUSP23, TBKBP1, TMX4, MGAT2, INTS5, GOLGB1, RANBP2, WDR1, CHP1, SPECC1L, PLCD3, TIMM10, MACROH2A1, MRPL36, ANGPTL3, SCO2, DNAJC7, WDR33, NCBP1, RDX, GSK3B, HEXIM1, ZNF703, GADD45GIP1, PAXX, BRIX1, COX4I1, H1-2, CLC, YEATS2, SOAT1, SAMM50, FAM20B, RPS8, CPSF1, SRSF9, CRY1, EDRF1, LPCAT1, NLRX1, SNAPC4, MLYCD, HNRNPA3, FKBPL, GBP6, AP3B1, H2AX, ANAPC7, AMZ1, PTPN12, ECSIT, MANEA, UTRN, NFKB1, DDX28, PPP1R35, HSPA6, SDE2, INTS7, MCM7, LANCL2, COX6B1, SEC22B, GLA, AIMP1, HADHA, DNAJC2, CFAP52, ANXA9, PEX11B, DGCR8, MAPRE1, NUFIP2, NSUN5, RPS18, NXPH4, TIMM9, S100A9, RPN2, FGD3, BSN, ZNF565, CERS1, PTGES2, RHOT2, SRXN1, EFHC1, PRCP, FANCI, OSBP, ZNF598, CAMK4, AMMECR1, ELOVL1, PTBP3, CDC20, MUC16, AIP, EIF3J, TMED1, HNRNPR, NECTIN2, MPG, ATP5F1C, CUL5, FYCO1, SH3BP4, MRPS24, APOE, EPDR1, SERF2, ZNF146, POP5, BAG2, CWC27, ERP44, PGK1, MRI1, HSPA5, PSMC2, RPLP2, PITHD1, AKAP11, EIF1B, PNPT1, EPX, ACACB, MAGEF1, NOL7, RPL36AL, F2RL1, CSTB, MIF, TXN, USO1, FMR1, SLC25A6, FRA10AC1, SFXN4, KIF4A, SCIN, DHX15, TLN1, CDC42BPB, AHNAK, EEA1, TMED3, QTRT2, GOLGA5, PLAAT2, CFAP65, NAA10, RBM39, GAPDH, PPIA, PLOD1, RPS12, CDH15, SFPQ, NUP210, ECHDC1, PTBP2, VPS13C, AIDA, NT5DC3, SDF2L1, NMT1, TIGAR, RRP7A, PRKDC, WDR12, RRP1B, NARS2, CCDC22, RARS2, ARL6IP6, TXLNA, KARS1, SNIP1, EIF3B, SLC27A2, SND1, SFSWAP, EDF1, DYNC2H1, SERPINB1, VKORC1L1, SMC2, SYNC, BNIP1, ATP1A1, SPMIP7, UQCRH, WAPL, MTPN, EMD, RICTOR, ZER1, PRPF39, ACSM5, GTF3C4, TMEM87A, C9orf40, PNKD, EIF4H, RP9, TLCD3A, PARS2, CWC22, MPO, HSPA2, RCL1, KMT2D, TNRC6A, VPS13A, CAND1, ABCF2, PPP1R37, MIA3, SASS6, PGM1, FZD2, GALNT2, GBP4, MAN2B1, SLC1A5, DDX50, POGLUT3, S100A10, CDC42EP1, PFKM, UBE3C, ERLIN1, RALBP1, MDN1, RHOG, HACD2, CHID1, PFDN2, PPP4R1, APMAP, SDF2, SNX8, RPUSD3, EHD2, ABT1, HMGCS1, NSA2, RBM8A, IBA57, MAOA, GATA6, CHCHD1, TOMM70, EGF, AK8, SLC2A1, NUSAP1, DES, SLC16A1, EMC1, HS6ST2, PRKAR2B, SLC30A9, NUP133, TTK, HNMT, SMC3, KIF3B, AATF, HNRNPH3, GXYLT1, RHBDD3, CNTN1, RIOK1, CLPX, RIPK1, MRPS5, NSMCE3, LRRFIP2, XRCC5, FANCD2, ASRGL1, EEF2, APEX1, SSB, MLF2, ANXA6, PLCB2, VANGL1, ATAT1, BBS7, YTHDC2, RBM34, RPL26L1, POFUT1, ERO1A, NINL, TUBA3E, ILF3, GYS2, BCKDHB, UBIAD1, MTA2, RNF41, AURKA, MAP1B, SPTBN2, SLC25A24, NDUFAF1, PLK1, GANAB, PELO, MIPEP, INHBE, BAZ1B, ARL8B, SAMD4A, HOXA5, RB1, CRIPT, URB1, COX5B, TCEA1, RABEP1, ZNF282, RPL10A, PLEKHF2, B3GALT6, NID1, PWP1, RBM4, ACACA, RSPH1, MDC1, RPL34, POM121, STT3B, GJA1, MON2, HSP90B1, HYOU1, SYF2, SF3B3, LRRC74A, CNTRL, SRPRA, GCLM, UEVLD, MAN1A2, WBP11, CTBS, SYNRG, MSRB2, PRKRIP1, TMA7, AGL, ACAD9, CIT, UBR4, DNAJC10, EIF3D, GNG5, DPYSL5, EIF2S1, UAP1, GYS1, KIAA2013, CYC1, NCOA5, FRG1, USP13, METTL13, TXNDC5, SEL1L, PYM1, PAK2, LUM, TBC1D4, ABCB10, SLU7, SGCB, DNAJC9, APIP, NAA16, ATP5PF, SLX4, PRDX2, CRTC3, GPN3, NADK2, FUCA2, HNRNPL, ASNS, C1orf35, CCPG1, CRKL, HELZ2, PLGRKT, JMY, PCDH1, TUBB2A, HSBP1, FLVCR1, TIMM21, PIGW, SUCLG1, YARS1, RBP7, ODF2, GRB10, CAPN1, HDHD3, TCOF1, SLC39A10, PIR, VAPB, AKAP4, STOM, TMEM43, FBXL12, RHBDD2, GTF2I, RTRAF, ATP5F1D, EIF5, AFG3L2, GALK1, DNMT1, AIFM1, EXOC2, AGPAT5, STAM2, OMA1, MUC5B, ASPM, PITRM1, TSLIG3A, SH3BP1, IFT172, CDC45, LEMD3, ENDOD1, CRAMP1, CIAO1, BRSK2, UGDH, NCAPD2, SPEN, TRIP6, PLD5, CFAP210, TIGD4, DNAJA3, SKIC2, RAB39B, CTPS1, GNAI2, MAP7D1, GRWD1, FXR2, PRKACG, ALG5, YRDC, DCTPP1, SLC19A2, TMEM70, VAPA, ASB4, MFN2, HDAC2, SAP30, IKBIP, STX17, LAMB2, RPL38, NSUN2, PGP, FLNC, POLR1A, DNAH1, SPG7, STK31, TACO1, TMEM263, NDUFA9, CYB5A, HOOK1, VPS35, IGF2R, BICD2, ATP2A2, ADAMTS1, TRIP13, UBR1, DECR1, ACO1, VAV2, SLC25A31, C19orf53, ALDH1B1, EP400, MT-ND1, RBM3, TH, VTI1B, DNAH2, PHIP, ERO1B, MTARC1, FLII, CEP135, SLC35F2, SLK, UMPS, ANKS1A, KIF14, RPS13, MCM6, VWA8, LBR, LMNB1, EIF3I, UPF2, MAGED1, TECR, MOAP1, TRIP12, EXOSC10, NUDT16, ACSL3, AHNAK2, PSIP1, TMEM186, SLCO1B1, CTR9, UBAP2, HLCS, PPP2R3A, YWHAE, RPL12, PRPF6, PLBD2, ITPR1, LTV1, CPS1, AMOT, RASAL1, JUN, EPHX4, KNOP1, DIPK2A, ATP5IF1, MTPAP, TBC1D15, SLC7A2, SSR4, ABCF3, COX15, COA4, SAFB, ENY2, THBS1, DARS2, SPACA9, IDI1, NDUFS2, PDK3, SNX2, ABCD3, LRFN4, COPB2, NOP14, NFKB2, LIFR, ZNF318, ANKEF1, SQSTM1, CHST2, NUP188, EIF4EBP1, SMAP1, HSPH1, RTCB, NEFL, SERPINE2, CAVIN1, PIPOX, MT-ATP8, LRTOMT, HSPG2, MYH3, ANO6, RABGAP1, PML, RFC5, VIM, MRPS12, SEMG2, RAB14, ORC4, GLB1L2, TPX2, TEX10, CCDC127, TMED10, HRNR, PCBP1, FBN1, LAMC1, RRP9, RGS10, NME8, STAT2, ZNF317, NUP50, PURB, RAB5A, ARMCX3, CFDP1, PDS5B, TFB1M, KIF18A, CASP14, BPNT2, GLG1, ESPL1, CERS6, MRPL38, GPR180, MRPS26, VRK2, CLINT1, SERBP1, CHST10, KRT9, SULF2, THAP11, ZBTB10, CCDC146, LDHB, COMTD1, ZNF281, DNAJA2, OXCT2, HSPD1, AGPAT4, SFXN1, TOP2A, LPCAT4, NAA25, PADI4, TRIM42, DYNLL2, SIRT5, NDUFA2, AHR, FBXO30, TEKTL1, IPO9, PPIL2, UTP18, TRMT5, EXOC1, WASL, EXOSC3, DIDO1, POLD3, C5, RFC1, MCCC2, CKAP5, POMP, SPTB, HSP90AB1, CEP68, FAR1, DUSP12, SLC27A4, POLR1E, HERC1, SAMHD1, IRGC, KIF7, PPP4R4, RPS14, PGRMC2, SLC35B2, CAMLG, NOC4L, TJP2, XPO1, NSD2, CWF19L2, ATXN7L3B, GFPT1, RBBP6, C8orf33, DYNC1H1, SMOC1, PMPCA, THRAP3, RAVER2, CDYL, ARL10, NOL8, TYSND1, IGF2BP3, SERPINA4, HEATR3, FZD7, GPAT4, MAT2A, TARBP1, ERH, ROMO1, OPLAH, DNAH6, MACROH2A2, ZNF638, ITGAV, SPCS3, GNPTAB, NFXL1, NCF2, CHMP1B, PDAP1, ZYG11B, CEBPZOS, RUVBL2, CLCC1, HCCS, STX7, PDIA5, CLK3, POLR3D, SLC25A12, SEPSECS, PEX3, STOML2, ACOT12, AKAP12, MMP7, POMK, CCDC158, COQ8B, ZFHX3, KPNA2, ATXN10, GPATCH8, CDC73, PPP6C, TSR1, GART, MYOF, STEEP1, ACLY, TMED5, FKBP7, IRAK2, CTTN, DPY19L1, APOA4, UBE2G2, NDUFA8, SLC25A19, ATP1B3, RPL35A, TOR1A, MARCKSL1, LRRC47, MSH3, TLK1, LRIG1, NKRF, PDS5A, MYO1E, NME3, MRPS9, PSMC1, GTF3C1, TMEM11, RECQL, ABCC4, PRDM2, SLC25A35, TOR1AIP2, HSPA4, RAB5B, OSTF1, SRP68, DPYD, AARS2, CALML3, ACSS1, TMED9, GCC1, FGL2, MBOAT7, COPB1, TMPO, RIOX2, ARL6IP5, EEF1A2, PALS1, PGRMC1, P4HA2, TBL3, ARL5B, PYGM, CENPF, ITGB4, HIP1, RBBP5, H1-0, KPRP, SURF6, CCDC89, STK39, CGN, HSPBP1, PAPPA, YME1L1, PHF3, GOLGA7, MCMBP, XRCC4, ATP5PD, ACTBL2, VRK1, CKAP4, SRRM2, VDAC3, AGPAT2, PRP4K, DDX21, WFS1, GOLGA3, PDCD6IP, ZW10, SMG6, MT-ATP6, ARSB, SPART, RSRC2, SLC1A4, CCDC40, SPTY2D1, TBCC, FKBP4, SLC25A40, BTN2A1, LARP4B, PTPN14, GNB1L, MGAT1, JAK1, SF1, SIGLEC1, NECTIN4, SACK1F, TIMM17A, CCDC177, SLC30A7, GUSB, ECH1, EIF2S2, NDUFB7, USP9X, NDC80, RWDD2B, MMP12, LRRC17, PLCB4, TMEM109, RAB3GAP2, SCG2, SUB1, TM9SF3, EMILIN2, HSPA13, CEP250, PNN, CPD, GPATCH4, TRIR, THOC3, CDC50A, LACTB, RPUSD4, RARS1, SLC44A2, CSE1L, GRPEL2, ATP5F1B, CNPY3, IGF2BP1, LRPPRC, TOMM34, FAHD1, FKBP5, HM13, RRS1, NEFH, RRP1, SLX9, MPZL1, CISD3, CNOT4, CSRP3, TPM4, HPX, RPL35, PPIL4, UQCC4, C1orf50, PRIM2, AIFM3, ANLN, EIF3A, MYH10, SLC4A8, HSPA9, AUP1, MPHOSPH10, SELENBP1, TRMT1L, ALDH1L2, TMEM209, RNF5, MRPL32, DCLRE1B, WDR44, USP24, DHX9, AHCTF1, PDZD8, KRR1, SF3B1, PDIA3, NSUN3, FEN1, PTPN13, HDHD5, RNF220, KIAA1958, PSMC4, CHMP5, CHD3, SNX4, PGM2L1, EEF1G, THEM6, EXOSC7, PRDX3, TAF6L, SMU1, KTN1, RBM28, ICMT, ING4, TOR1B, TUBB2B, ITPA, RECQL5, PREP, GAR1, PPIL1, RBM19, QPCTL, CFAP46, MRTO4, TPR, CARD11, MRPL46, RTN3, MOGS, MYLK2, PAK1IP1, RPL10L, ERG28, HSD17B10, NUP98, LAMA5, FITM2, SLFN13, DDX18, SMC1B, BCCIP, RUVBL1, SSBP1, HMOX1, MCF2L2, PPA1, GOT1, RPS27A, NATD1, NOP53, CDC5L, H1-3, TUBB4A, MCM4, CALR, CALU, AKAP17A, SLC25A1, SRFBP1, STX11, ZNF609, UGGT2, TXNDC12, CYB5R1, GNL2, ALKBH4, SYVN1, SPAG1, NUDC, GNG12, GBP2, OS9, COXFA4, SLC12A5, NHERF1, PTDSS1, DPEP1, RBM25, SAFB2, PGK2, PRPF38B, SRP9, STRN, RHBDF2, SPDL1, DCAF7, PPP1R10, COASY, TPPP, ASCC3, GUCY1A2, PURA, TMEM223, ITGA2B, RPAP3, LARS1, UBR2, SRSF3, CDC42, SORT1, ATP5MK, HSP90AA1, LPGAT1, CGGBP1, PTGFRN, LUC7L3, LDHA, ASPH, PSMD14, SETD2, MESD, PRKAR2A, PLOD3, NAMPT, CPT1A, GPD2, VDAC1, P3H1, LNPEP, ALAS1, GLRX3, APPL1, TTI1, CISD1, SF3B4, PLCB3, NUDT9, LRRN1, G3BP1, GPC4, PRPF40A, SLC7A11, ESF1, CCT6A, PCNA, ATAD1, COLGALT1, SF3B5, PRKCD, PIGU, RANBP6, ATG2B, RBM22, DNAJA1, TRIM28, RPL15, CADM4, SEC61B, PC, LUZP1, WDR82, CDK9, MRM2, MICAL1, WDR19, ADAM15, ZC3H7B, MIB1, MAD2L1, LRP1, IWS1, BTBD16, ATAD3B, ITPR3, CMC4, TMX1, CBR3, SCARB2, GRB7, PHAX, MGARP, SIN3A, UBE2S, CD46, OPA3, ARIH2, A2ML1, FNBP4, PHF5A, LRRC8B, LRRC8C, PCLO, LAMC2, LMF2, DDX6, CLMN, BOLA1, ARF6, THYN1, CBR1, NDUFB11, FLG2, CKAP2, CDK5RAP1, PDCD11, CHPF, C1orf174, HAT1, RAB32, SDK2, RRP12, UNC119B, OGA, ZNFX1, FBXO5, NUDT1, HIRA, UBE2L3, PHPT1, AKAP8, GGCX, GOLGA1, TMX3, ORC5, RIF1, SNRNP200, C1orf94, ATP13A1, ZC3H7A, RNF25, DNAI3, BRD4, PRRC2B, CAND2, CCDC86, CSK, WFDC8, DAP, EIF4A3, PPIC, BMS1, PCNT, SENP2, HSPB1, F12, HSDL2, C6orf132, KATNB1, NEK9, PPP2R5A, RCC2, ACAT2, NFIC, ZCCHC3, LAS1L, BCAS2, MTM1, B4GAT1, AQR, RPLP1, APPBP2, EFCAB6, TENM4, MYCBP2, ANKIB1, BAZ1A, H1-5, SCAMP3, PCCA, CANX, NOP58, DAB2, HMGCS2, KHK, ANKRD50, COPA, DDX42, CSPG4, CFAP58, ERP29, DNAJC11, SHB, KRT14, PRDX4, YBX3, WRN, CAPN2, MRPL16, CENPV, CWC15, EEF1B2, RPL23A, NUDT11, SRP14, KRT77, PDF, WDTC1, UTP14A, TCEAL8, SNRNP27, ADPGK, ERCC4, DDX51, PLEKHA5, KIF11, PDCD2L, WDR43, LRRC40, RDH14, FARSB, SREK1IP1, APLP2, HEATR1, BANF1, MCM3AP, NTN1, SYK, PRC1, CNNM3, NONO, IGBP1, ATP7A, PSMD3, NTPCR, TIMM44, AFAP1L2, COX6C, LY75, PPM1G, POLR1F, NMNAT1, ALDH1L1, RNGTT, MYH9, UNC45A, RPL29, TRMT10C, SNRNP70, VPS26B, KRI1, CYP1A2, CLOCK, HMGN4, CNP, PSMB4, ITGA8, TRMT1, CYP4F22, TBC1D10B, LMAN1, IPO13, MAPK1, ACCS, HDAC1, SLC7A5, C3, HTT, REPIN1, MAVS, ATM, DNAJC19, CCIN, ZNF22, NUCKS1, PDCD6, HDAC6, URB2, HOOK2, HMMR, VPS39, SHROOM3, TUBB1, TBK1, SH3BP5L, CCDC47, PLAA, KRT10, KIF13B, P3H3, DPYSL2, PPP2R1B, TNPO1, RFC3, VLDLR, GCC2, CHD2, STT3A, NDUFS5, CCDC51, COL6A6, RTF1, HEATR5B, BCKDK, EMC2, HPRT1, PTPN1, HUWE1, LIN28B, SAMD9L, RBX1, IRF2BP2, ZMYM2, LLPH, POLA2, EPRS1, MRPS31, UPF1, AGXT2, BRI3BP, DNAJC13, GCAT, AHCY, GTPBP4, TUFM, POLR1G, ERCC3, HSDL1, OTULIN, DNAAF5, MAP7D2, AP2A1, PDHB, COA7, NPTX1, FAR2, SPATC1, KRT80, VAMP4, PIGR, MTREX, PRPF38A, PADI1, RPS28, RLBP1, LRGUK, BAG4, LARP1, PIN4, VCPIP1, LOX, NFX1, CTCF, KLHL34, PRDX6, ELAVL1, LSM2, INTS4, MOXD1, PKP3, GBF1, NUBP1, RAD23B, ZNF326, RCN1, PPME1, MARK2, SNRNP40, AFAP1, RPIA, CEP350, SDF4, UBA1, UQCRQ, P2RX6, MIS18A, KIF2A, GAK, DOCK10, PTCD3, A2M, WDR46, ZFR, PSMD11, LRPAP1, NEBL, USP47, ZC3H15, ANXA1, PTPMT1, RPL26, DDX23, RPS29, UPP2, DKC1, HOOK3, GNL3, CDK5RAP2, TFAM, MMGT1, RFLNB, RAI14, LCMT2, ARGLU1, IRF2BP1

Column: mmc5.xlsx-Supplementary_Table_4-PreyGene
Caption: Supplementary Table S4
Genes (375): RPL7, GPD2, PTPN13, CEBPZOS, PRRC2B, ATP5PF, CCNT1, CISD3, GPATCH4, KIAA2013, MAP2K7, CALR, HSDL1, DDX51, PEX11B, NEK9, PIGS, PHF5A, MAN1A2, SQSTM1, LBR, DNAJC19, LSM2, P3H3, AGPAT2, PLGRKT, NUP98, GHITM, SIGMAR1, TMEM87A, STOM, RABL3, RAE1, POGLUT3, UBAP2, ERO1A, SLC30A9, TRMT1L, MPZL1, MGAT1, ATP13A3, MAPRE1, PMPCA, PCNT, GNL2, ATP1B3, RIPK1, HACD2, TIMM17A, RHOG, UQCRC1, AGPAT4, RBIS, CACYBP, YBX3, EDEM3, FKBP7, SF3B5, CDC42EP1, DPYSL2, ENDOD1, CRTC3, CISD1, NID1, RPS15A, TARBP1, ECSIT, SLC2A1, SPART, CTCF, NDUFB11, PMPCB, EXOSC7, CGGBP1, NDUFA9, EXOSC3, BCAS2, VTI1B, PITRM1, TMEM181, SLC35F2, MCM4, LRP11, GOLGB1, NOC4L, COLGALT1, AGPS, AATF, GXYLT1, DCAF7, UQCRQ, ADAM15, RBM34, PLEKHA5, CEBPZ, PDCD11, TIMM9, HSBP1, P4HA2, BAG5, RABEP1, CYC1, CERS1, PPIC, YME1L1, RAP1GDS1, HSP90B1, OAT, AASS, HS6ST2, HMOX1, RUVBL2, RBX1, DSP, GCC2, TIMM29, REEP5, CCDC86, DCTPP1, PTBP2, USO1, RRP7A, LEMD3, FOXRED2, IGF2R, MRPS25, RSL1D1, TRMT1, UBR1, SLC25A40, PLOD1, SNRNP40, XPC, SLC44A2, ERLEC1, SLU7, SSBP1, POGLUT2, POLRMT, ZNF146, ERO1B, MRPS31, AMOT, OMA1, ACAD9, YTHDC2, CIAO1, MYH9, C1orf50, STC2, ELOVL1, AGPAT5, PTPMT1, GRWD1, GLA, ZFR, BRD4, UQCRH, ZNF318, PDZD11, EXOSC6, SRP72, DSG2, PURB, ARL6IP6, GALNT2, NARS2, FMR1, RLIM, PPM1G, KNOP1, PUSL1, IL17RA, SDF2, LPCAT4, TMX1, G3BP2, LARP1, SOAT1, HAX1, CPD, GLG1, NKRF, RAB39A, SLC1A4, VIM, MDN1, PPP1R10, NLRX1, PLOD3, ALG11, TYSND1, MTPAP, CALU, NDUFAF2, RNF41, ZNF503, AP3B1, POFUT1, TMED9, CNTRL, TUBA3E, TM9SF3, TMEM192, ALDH1L2, NOL10, EFTUD2, MRPL38, PDF, URB1, HEATR3, TOMM70, RRS1, LDHB, RAB8A, ACSL3, SLC35B2, CNNM3, RTN3, GNG5, GGCX, NPTX1, P3H1, MIMS2, DENND2D, LAMP1, PDIA4, MGARP, LOX, ALG5, TPM4, ARF6, TIMM10, SLX9, STRAP, RPLP1, F2RL1, ERLIN1, RRP1B, SRP68, CHPF, PKP2, TBKBP1, PURA, REXO4, USP54, MIB1, MTARC1, GPAT4, TSLIG3A, GUSB, SIRT5, FBXO30, RNGTT, GDF15, SBNO1, ADAMTS1, SCCPDH, CDK5RAP2, ANO6, ARL6IP5, TOR1AIP2, CCDC8, PUM3, MYCBP2, ICMT, HOOK1, SEL1L, ERP44, MT-ATP8, UGGT2, RRP9, BCKDK, GPR180, SCD, CIT, CYB5R3, FAM8A1, RHBDD2, RHOA, CLCC1, STOML2, CENPF, CEP250, GOLGA3, TMEM186, FBN1, DDX50, ATP5PO, ATP1B1, HM13, LARP4B, ERGIC1, PIGT, ATP5ME, USP13, GRPEL1, PEX3, SGCB, PTGES2, TBK1, VPS39, COQ8B, ABHD12, MYH10, NUP54, ARMCX3, EIF4H, HSPB1, CEP68, PRKAR2B, NOC3L, CDC5L, G3BP1, CHCHD1, FAR2, LIN28B, PRIM1, AKAP8L, PTCD3, TLK1, ISG20L2, SUN2, CEP350, ZDHHC5, ZNF598, RFC1, PIGO, ATP6V1A, NSA2, PLD3, AHCY, SLC27A4, SDHB, INHBE, ZW10, TMED1, MOGS, CEP135, ZYG11B, TUBGCP3, NME3, MT-ND5, MGAT2, MAP7D1, EXOSC8, UBR4, MPHOSPH10, SNIP1, ESF1, NINL, MEPCE, POLR1G, SLC27A2, FBXL12, NDUFB7, PRIM2, RAB10, RDX, SSB, TMEM109, BMS1, ABT1, WFS1, SEC63, SEPSECS, PNO1, DUSP11, DNAJC11, RTRAF, ZNF326, SLC19A2, MBOAT7, ZC3H7A, C8orf33
